Paper: PMC13513300
Source: Rummagene, which extracts columns of genes from supplementary tables. Genes are given as human symbols even where the study used another organism, and not in the table's order.

Column: v1.xml-Table_2-Specificity
Genes (5): IL6, MSTN, BDNF, IL10, IL15
